Source: Rummagene, which extracts columns of genes from supplementary tables. Genes are given as human symbols even where the study used another organism, and not in the table's order.

Genes (20): MUSK, TSSK2, MZT1, CCL17, CXCL1, THBS4, MFAP4, MMP13, CCDC80, SMDT1, LCN10, PPIL2, XRCC1, MZF1, PLEKHA1, RPS6KA5, SGCB, RARRES2, COL6A2, IL22RA2
Column: fcab084.nxml--Unnamed_0
Caption: 73% and 84%, respectively. The top 20 most sensitive proteins are listed in Supplementary **Table 2**  Predictive performance of the top 20 identified CSF protein biomarkers with highest specificity compared to the performance of OCGB statusMUSKMMP13CCL17CXCL1RARRES2SMDT1THBS4RPS6KA5MFAP4IL22RA2LCN10SGCBXRCC1MZF1CCDC80PLEKHA1MZT1TSSK2PPIL2COL6A2OCGB status

Paper: PMC8111065
